Gene lists read by software from the paper's tables and supplementary files (Rummagene). Names were converted to human gene symbols, whatever the organism studied; row order is not kept.

Genes (6): CYP1A1, HNF1B, ALB, AFP, GAPDH, HNF1A
Column: mmr-13-02-1487.nxml--Gene_Accession_length

Paper: PMC4732856
